Paper: PMC12379103 (part 1 of 2)
Gene lists read by software from the paper's tables and supplementary files (Rummagene). Names were converted to human gene symbols, whatever the organism studied; row order is not kept.

Column: 41598_2025_17105_MOESM1_ESM.docx-0-Transcription_factors
Genes (5): EGR1 GABPA KLF7 SP1 SP4

Column: 41598_2025_17105_MOESM3_ESM.xlsx-99_significant_proteins-99_significant_proteins_from_human_tears
Genes (91): A2ML1 ABLIM1 ANGPT1 AP1M1 BCL2L15 C7 CADM1 CAMP CHP1 CLDN3 CMAS CNDP1 COL14A1 DCAF7 DDX23 DENR DPP9 EEF1E1 EIF3F ELP5 ENPP1 EPPK1 F11 F7 FADD FBXO22 FCGBP FLG FTL GCN1 GDA GLB1L GP2 H1-10 HLA-DRB5 HNRNPU ISG15 ITIH3 IVL KRT80 LGALS7 LIN7C MAGOH MAN1B1 MMP10 MSRA MVD NMRAL1 NQO1 NT5E NUBP2 NUDT18 OAS1 OXCT1 PADI4 PICALM POF1B PPP1R11 PTP4A2 PUF60 PURB PZP RAB25 RARRES1 RPL24 RPL26 RPL37A RPS19 RWDD1 SEC23A SERPINA7 SETD3 SRA1 SRC SRP68 SSB STXBP3 SUMF1 TBC1D2 THOP1 TM4SF1 TRAPPC5 TRNT1 TSLIG3C TTC38 TUBB2A UBLCP1 VPS26C XRCC6 YAP1 ZFYVE19

Column: 41598_2025_17105_MOESM5_ESM.xlsx-2542_quantified_proteins-Supplementary_data_1_2542_quantified_proteins_from_human_tear_proteome
Genes (2442): A1BG A2M A2ML1 AACS AAGAB AAMDC AAMP AARS1 AARSD1 ABCE1 ABCF3 ABHD10 ABHD11 ABHD14A ABHD14B ABI1 ABLIM1 ABR ABRACL ABRAXAS2 ACADM ACAP2 ACAT1 ACAT2 ACBD3 ACE ACLY ACO1 ACO2 ACP1 ACP2 ACP3 ACP5 ACSS1 ACSS2 ACTB ACTC1 ACTG1 ACTL6A ACTN1 ACTN4 ACTR10 ACTR1A ACTR1B ACTR2 ACTR3 ACY1 ACYP1 ACYP2 ADAM10 ADAM15 ADAM9 ADD1 ADGRG1 ADGRG6 ADGRV1 ADH1C ADH5 ADH7 ADI1 ADIPOQ ADIRF ADK ADPRH ADPRS ADRM1 ADSL ADSS2 AFDN AFM AFMID AGA AGFG1 AGL AGR2 AGRN AGT AHCY AHCYL1 AHCYL2 AHNAK AHSA1 AHSG AIDA AIFM1 AIMP1 AIMP2 AIP AK1 AK2 AK8 AKAP13 AKR1A1 AKR1B1 AKR1C1 AKR1C2 AKR1C3 AKR7A2 AKT1S1 ALAD ALB ALCAM ALDH16A1 ALDH1A1 ALDH1A3 ALDH1L1 ALDH2 ALDH3A1 ALDH5A1 ALDH7A1 ALDH9A1 ALDOA ALDOC ALPL ALYREF AMBP AMDHD2 AMPD3 AMY1A ANG ANGPT1 ANGPTL1 ANKFY1 ANKRD13A ANKS1A ANO1 ANP32A ANP32B ANP32E ANPEP ANXA1 ANXA11 ANXA2 ANXA3 ANXA4 ANXA5 ANXA6 ANXA7 ANXA8L1 ANXA9 AP1B1 AP1G1 AP1G2 AP1M1 AP1M2 AP1S1 AP2A1 AP2A2 AP2B1 AP2M1 AP2S1 AP3B1 AP3M1 APCDD1L APCS APEH APEX1 APLP2 APOA1 APOA2 APOA4 APOB APOBEC3A APOC1 APOC3 APOD APOE APOH APOL1 APP APPL1 APRT AQP3 AQP5 ARCN1 ARF3 ARF4 ARF5 ARF6 ARFGEF1 ARFIP1 ARG1 ARHGAP1 ARHGAP17 ARHGAP18 ARHGDIA ARHGDIB ARHGEF16 ARHGEF37 ARIH1 ARL1 ARL3 ARL8A ARL8B ARMC1 ARPC1A ARPC1B ARPC2 ARPC3 ARPC4 ARPC5 ARPC5L ARPIN ARRB1 ARRDC1 ARSA ART3 ASAH1 ASL ASMTL ASPG ASPH ASPSCR1 ASS1 ATF6B ATG3 ATG7 ATIC ATM ATOX1 ATP1A1 ATP1B1 ATP5F1A ATP5F1B ATP6AP1 ATP6AP2 ATP6V1A ATP6V1B2 ATP6V1C1 ATP6V1D ATP6V1E1 ATP6V1F ATP6V1G1 ATP6V1H ATRN ATXN10 ATXN7L3B AZGP1 AZU1 B2M B3GALNT1 B3GALT5 B3GAT3 B3GNT2 B3GNT3 B3GNT7 B4GALT1 B4GALT4 B4GAT1 BABAM2 BAG1 BAG3 BAG5 BAG6 BAIAP2 BANF1 BASP1 BAX BBOX1 BCAR1 BCAS1 BCHE BCKDHA BCL2L15 BDH2 BICDL2 BID BKGD BLMH BLVRA BLVRB BMP3 BNC2 BOLA2 BPGM BPI BPNT1 BRCC3 BRK1 BROX BSG BST1 BTBD10 BTD BUB3 BZW1 BZW2 C11orf68 C19orf33 C1GALT1C1 C1QA C1QB C1QBP C1QC C1QTNF1 C1R C1RL C1S C1orf116 C2 C3 C4A C4BPA C4B_2 C4orf33 C5 C6 C6orf132 C7 C8A C8B C8G C9 CA13 CA2 CA8 CAB39 CAB39L CABLES1 CACYBP CAD CADM1 CADM4 CALM1 CALML3 CALML5 CALR CALU CAMK1D CAMK2D CAMK2G CAMP CAND1 CANT1 CANX CAP1 CAPG CAPN1 CAPN13 CAPN2 CAPN5 CAPNS1 CAPNS2 CAPRIN1 CAPS CAPZA1 CAPZA2 CAPZB CARHSP1 CARMIL1 CARS1 CASP1 CASP10 CASP14 CASP3 CASP4 CASP6 CASP7 CASP8 CAST CAT CBFB CBR1 CBR3 CBX3 CC2D1A CCDC124 CCDC25 CCDC43 CCDC6 CCL28 CCS CCT2 CCT3 CCT4 CCT5 CCT6A CCT7 CCT8 CD14 CD2AP CD302 CD44 CD46 CD55 CD58 CD59 CD5L CD63 CD74 CD81 CD82 CD9 CDC37 CDC42 CDC42BPB CDC5L CDH1 CDK5 CDK6 CDKN2C CDV3 CEACAM5 CEACAM7 CERT1 CES1 CFB CFD CFH CFHR1 CFHR2 CFI CFL1 CFL2 CFP CHAD CHI3L1 CHI3L2 CHID1 CHKB CHL1 CHMP2B CHMP3 CHMP4A CHMP4B CHMP5 CHORDC1 CHP1 CHST1 CHST14 CIAO1 CIAPIN1 CIB1 CIRBP CKB CKMT1B CLDN3 CLEC3B CLIC1 CLIC3 CLIC4 CLIC5 CLIC6 CLINT1 CLIP1 CLN5 CLNS1A CLSTN1 CLTA CLTB CLTC CLU CMAS CMBL CMPK1 CMPK2 CNBP CNDP1 CNDP2 CNN2 CNN3 CNOT12 CNP CNPY2 COASY COCH COL14A1 COL18A1 COL6A1 COL9A3 COMMD3 COMP COMT COPA COPB1 COPB2 COPE COPG1 COPS2 COPS3 COPS4 COPS5 COPS6 COPS7A COPS7B COPS8 COPZ1 CORO1A CORO1B CORO1C CORO7 COTL1 CP CPB2 CPD CPN1 CPN2 CPNE1 CPNE3 CPPED1 CPQ CRABP2 CREG1 CRIP1 CRIP2 CRISP2 CRISP3 CRISPLD1 CRK CRKL CRNN CRTAC1 CRYAB CRYL1 CRYM CRYZ CRYZL1 CS CSDE1 CSE1L CSK CSNK1A1 CSNK2A1 CSNK2A2 CSNK2B CSRP1 CST1 CST2 CST3 CST4 CST5 CST6 CSTA CSTB CTBS CTNNA1 CTNNB1 CTNND1 CTPS1 CTPS2 CTSA CTSB CTSC CTSD CTSF CTSG CTSH CTSL CTSO CTSS CTSV CTSZ CTTN CUL1 CUL2 CUL3 CUL4A CUL5 CUTA CXCL1 CXCL10 CXCL17 CXorf38 CYB5R1 CYB5R2 CYB5R3 CYCS CYFIP1 CYRIB CZIB DAG1 DAPP1 DARS1 DAZAP1 DBI DBNL DCAF7 DCAF8 DCD DCPH1 DCPS DCTD DCTN1 DCTN2 DCTN3 DCTN4 DCTN5 DCTPP1 DCUN1D1 DCXR DDAH1 DDAH2 DDB1 DDI2 DDOST DDR1 DDT DDX1 DDX17 DDX19B DDX23 DDX39B DDX3X DDX6 DDX60 DECR1 DEFA1B DENR DERA DFFA DGKA DGLUCY DHRS11 DHX9 DIAPH1 DIAPH2 DIP2B DKC1 DKK4 DLD DLST DMBT1 DNAJA1 DNAJA2 DNAJB1 DNAJB11 DNAJB2 DNAJB9 DNAJC3 DNAJC7 DNASE2 DNER DNM1L DNM2 DNPEP DNPH1 DOHH DPP3 DPP4 DPP7 DPP9 DPYD DPYSL2 DPYSL3 DRG2 DSC1 DSC2 DSC3 DSG1 DSG2 DSP DSTN DTD1 DTX3L DUSP23 DUSP3 DUT DYNC1H1 DYNC1I2 DYNC1LI2 DYNLL1 DYNLRB1 DYNLT3 ECH1 ECHDC1 ECHS1 ECI1 ECM1 ECPAS EDA EDN3 EEA1 EEF1A1 EEF1B2 EEF1D EEF1E1 EEF1G EEF2 EEF2K EFEMP1 EFEMP2 EFHD2 EGF EGFR EHD1 EHD3 EHD4 EIF1 EIF1AY EIF2A EIF2B1 EIF2B3 EIF2B5 EIF2S1 EIF2S2 EIF2S3 EIF3A EIF3B EIF3CL EIF3D EIF3E EIF3F EIF3G EIF3H EIF3I EIF3K EIF3L EIF3M EIF4A1 EIF4A2 EIF4A3 EIF4B EIF4E EIF4G1 EIF4G2 EIF4H EIF5 EIF5A EIF5B EIF6 ELANE ELN ELOB ELOC ELP3 ELP5 EMD EML2 EML3 EML4 ENO1 ENOPH1 ENOSF1 ENPP1 ENPP3 ENPP4 ENSA ENTPD3 ENTPD6 EPB41L1 EPB41L3 EPCAM EPHA4 EPHA7 EPHB4 EPHX2 EPN2 EPPK1 EPRS1 EPS15 EPS8 EPS8L1 EPS8L2 ERAP1 ERAP2 ERH ERI3 ERICH5 ERO1A ERO1B ERP29 ERP44 ESD ESRP1 ETF1 ETFA ETFB ETHE1 EVPL EWSR1 EXOC4 EZR F10 F11 F11R F12 F13B F2 F3 F5 F7 F9 FABP5 FADD FAF1 FAH FAHD2A FAM107B FAM114A1 FAM120A FAM20A FAM3B FAM3C FAM3D FARSB FASN FBL FBLN1 FBLN2 FBLN5 FBP1 FBP2 FBXL8 FBXO2 FBXO22 FBXO3 FBXO7 FCGBP FCN3 FCSK FDCSP FDPS FGA FGB FGG FH FHIT FHL1 FHL2 FIS1 FKBP15 FKBP1A FKBP2 FKBP3 FKBP4 FLG FLG2 FLII FLNA FLNB FMOD FN1 FN3KRP FNBP1 FNTA FNTB FOLH1 FOLR1 FPGT FSCN1 FSTL1 FTH1 FTL FUBP1 FUCA1 FUCA2 FURIN FUT3 FUT6 G3BP1 G6PD GAA GABARAP GALC GALE GALK1 GALK2 GALM GALNS GALNT1 GALNT16 GALNT2 GALNT3 GALNT4 GALNT5 GALNT6 GALNT7 GALT GAN GANAB GAPDH GAPVD1 GARS1 GART GAS6 GATD1 GBA1 GBE1 GBP1 GBP2 GBP4 GC GCA GCHFR GCLC GCN1 GCNT3 GDA GDF5 GDI1 GDI2 GET3 GFPT1 GFUS GGCT GGH GGPS1 GGT6 GIPC1 GLA GLB1 GLB1L GLG1 GLIPR2 GLO1 GLOD4 GLRX GLRX3 GLTP GLUD1 GLUL GM2A GMDS GMFB GMFG GMPPA GMPPB GMPR GMPR2 GMPS GNA11 GNAI1 GNAI2 GNAI3 GNAS GNB1 GNB2 GNE GNG12 GNL1 GNPDA1 GNPDA2 GNPNAT1 GNPTG GNS GOLIM4 GOLM1 GOPC GORASP2 GOT1 GOT2 GP2 GPCPD1 GPD1L GPHN GPI GPM6B GPRC5B GPRC5C GPS1 GPX1 GPX2 GPX3 GPX4 GRB2 GRHPR GRK2 GRN GSDMB GSDMD GSK3A GSK3B GSKIP GSN GSPT1 GSR GSS GSTA2 GSTK1 GSTM1 GSTM2 GSTO1 GSTP1 GSTT1 GSTZ1 GTPBP1 GUK1 GUSB GYG1 GYS1 H1-0 H1-10 H1-4 H1-5 H2AC17 H2AC8 H2BC12 H3-7 H4C1 H4C16 H6PD HABP2 HADH HADHA HADHB HAGH HAPLN3 HARS1 HBA1 HBB HCLS1 HDAC1 HDDC2 HDDC3 HDGF HDHD2 HDLBP HEBP1 HEBP2 HECTD3 HERC4 HEXA HEXB HGD HGS HIBADH HINT1 HINT2 HK1 HLA-A HLA-B HLA-C HLA-DRA HLA-DRB1 HLA-DRB5 HMGA1 HMGB1 HMGB2 HMGB3 HMGCL HMGCS1 HMGN1 HNRNPA0 HNRNPA1 HNRNPA2B1 HNRNPA3 HNRNPAB HNRNPC HNRNPD HNRNPDL HNRNPF HNRNPH1 HNRNPH2 HNRNPH3 HNRNPK HNRNPL HNRNPM HNRNPR HNRNPU HNRNPUL2 HP HP1BP3 HPCAL1 HPR HPRT1 HPX HRG HRNR HS1BP3 HSD17B10 HSD17B8 HSP90AA1 HSP90AB1 HSP90B1 HSPA13 HSPA14 HSPA1A HSPA4 HSPA4L HSPA5 HSPA8 HSPA9 HSPB1 HSPBP1 HSPD1 HSPE1 HSPG2 HSPH1 HTRA1 HUWE1 HYI HYOU1 IAH1 IARS1 IARS2 ICAM1 IDE IDH1 IDH2 IDH3A IDO1 IDS IDUA IFI16 IFI30 IFI35 IFIH1 IFIT1 IFIT3 IFIT5 IFITM1 IFT27 IGBP1 IGF2R IGFALS IGFBP2 IGFBP3 IGFBP4 IGFBP5 IGFBP6 IGFBP7 IGLL1 IGLL5 IGSF8 IL18 IL19 IL1RAP IL1RN IL34 IL6ST ILF2 ILF3 ILK IMPA1 IMPACT IMPDH2 INPP1 INPP4B INSR IPO5 IPO7 IPO9 IQGAP1 IRF6 IRGQ ISG15 ISOC1 ISOC2 IST1 ISYNA1 ITCH ITFG1 ITGBL1 ITIH1 ITIH2 ITIH3 ITIH4 ITPA IVL JCHAIN JMJD7 JPT2 JUP KARS1 KCTD12 KHDRBS1 KHSRP KIAA0319L KIF13B KIF21A KIF5B KLC1 KLHL14 KLK11 KLK6 KLK7 KLKB1 KNG1 KPNA3 KPNA6 KPNB1 KRT1 KRT10 KRT13 KRT14 KRT16 KRT17 KRT18 KRT19 KRT2 KRT23 KRT4 KRT5 KRT6A KRT6B KRT7 KRT74 KRT76 KRT78 KRT8 KRT80 KRT85 KRT9 KTN1 KYNU LACRT LACTB2 LAD1 LAMB2 LAMC1 LAMP1 LAMP2 LAMTOR3 LANCL1 LANCL2 LAP3 LARS1 LASP1 LCAT LCMT1 LCN1 LCN2 LCP1 LDHA LDHB LFNG LGALS1 LGALS3 LGALS3BP LGALS7B LGALS8 LGALS9 LGALSL LGMN LHPP LIFR LIMA1 LIMS1 LIN7C LIPA LIPH LMAN1 LMAN2 LMNA LMO7 LOC102724971 LPO LPP LRATD2 LRBA LRG1 LRIG3 LRP2 LRPAP1 LRRC26 LRRC47 LRRFIP1 LRRFIP2 LSAMP LSM2 LSM3 LSM6 LSM7 LSM8 LSP1 LSR LTA4H LTBP1 LTF LUM LXN LYN LYPD2 LYPD3 LYPLA1 LYPLA2 LYPLAL1 LYSMD2 LYZ LZIC LZTFL1 MACROH2A1 MAGOH MAL2 MAN1A1 MAN1B1 MAN2A1 MAN2A2 MAN2B1 MAN2B2 MANBA MANF MANSC1 MAP1S MAP2K1 MAP2K2 MAP2K3 MAP2K4 MAP4 MAPK1 MAPK13 MAPK14 MAPK3 MAPK9 MAPKAPK2 MAPRE1 MARCKS MARCKSL1 MARK2 MARS1 MAT2A MAT2B MATR3 MB MBL2 MBTPS1 MCCC2 MCFD2 MCTS1 MDH1 MDH2 MDK MDP1 ME1 MELTF MEMO1 MESD METAP1 MFGE8 MGAM2 MGAT1 MGAT2 MGAT5 MGP MGST1 MIA MIA3 MIEN1 MIF MINDY3 MINPP1 MISP MLPH MMP10 MMP16 MMP7 MMP8 MMP9 MNDA MOB1B MOCS2 MOCS3 MOGS MPI MPO MPST MRI1 MSLN MSN MSRA MT1X MTAP MTHFD1 MTMR1 MTPN MUC1 MUC16 MUC4 MUC5AC MUC5B MVB12A MVD MVK MVP MX1 MYD88 MYDGF MYG1 MYH10 MYH14 MYH9 MYL12B MYL6 MYO1C MYO1D MYO5B MYO6 MYOF MZB1 NAA10 NAA15 NACA NADSYN1 NAE1 NAGA NAGK NAGLU NAMPT NANS NAP1L1 NAP1L4 NAPA NAPG NAPRT NARS1 NAT1 NAXD NAXE NCCRP1 NCK1 NCK2 NCKAP1 NCSTN NDRG1 NDRG2 NDRG3 NEBL NECAP1 NECAP2 NECTIN2 NECTIN4 NEDD8 NEK9 NENF NEU1 NFKB1 NFKB2 NHERF1 NHERF2 NHLRC2 NHSL3 NIBAN1 NIBAN2 NIF3L1 NIPSNAP1 NIPSNAP3A NIT1 NIT2 NME1 NME2 NME3 NMI NMRAL1 NMT1 NOL3 NOMO3 NPC2 NPEPL1 NPEPPS NPLOC4 NPNT NPTN NQO1 NQO2 NR2C2AP NRDC NSF NSFL1C NT5C NT5C2 NT5C3A NT5DC1 NT5E NUB1 NUBP1 NUBP2 NUCB1 NUCB2 NUCLEOLIN NUDC NUDCD1 NUDCD2 NUDT18 NUDT2 NUDT21 NUDT3 NUDT5 NUDT9 NUTF2 NXN OAF OAS1 OAS2 OGA OGDH OGFR OLA1 OLFM4 OPLAH OPRPN OPTN ORM1 ORM2 OS9 OSBP OSBPL1A OSGEP OSTF1 OTUB1 OVCA2 OXCT1 OXSR1 P4HB PA2G4 PAAF1 PABPC1 PABPC4 PACSIN2 PACSIN3 PADI1 PADI4 PAFAH1B1 PAFAH1B2 PAFAH1B3 PAICS PAIP1 PAK1 PAK2 PAM PANK2 PANK4 PARK7 PARP4 PAXX PBDC1 PCBD1 PCBD2 PCBP1 PCBP2 PCDH1 PCDHGB7 PCDHGC3 PCK2 PCMT1 PCMTD1 PCNA PCNP PCOLCE PCYT2 PDAP1 PDCD10 PDCD4 PDCD5 PDCD6 PDCD6IP PDE12 PDE6D PDGFC PDHA1 PDHB PDIA3 PDIA4 PDIA6 PDLIM1 PDLIM5 PDXDC1 PDXK PEA15 PEBP1 PEBP4 PEF1 PEPD PFAS PFDN1 PFDN2 PFDN4 PFDN5 PFDN6 PFKFB2 PFKL PFKM PFKP PFN1 PFN2 PGAM1 PGD PGGT1B PGK1 PGK2 PGLS PGLYRP2 PGM1 PGM2 PGM2L1 PGM3 PGP PHB2 PHGDH PHPT1 PHYHD1 PHYKPL PI3 PICALM PIGR PIN1 PIP PIP4K2C PIR PITHD1 PITPNA PITPNB PKM PKP1 PKP3 PLA2G2A PLA2R1 PLAA PLBD2 PLCB3 PLD1 PLD3 PLEC PLEKHA1 PLEKHF2 PLEKHS1 PLG PLIN3 PLOD1 PLOD3 PLPBP PLS1 PLS3 PLTP PLXNB2 PLXNB3 PMM2 PMVK PNP PNPO PODXL POF1B POFUT1 POFUT4 PON1 PON3 PPA1 PPA2 PPCDC PPCS PPIA PPIB PPIC PPIH PPIL1 PPIL3 PPL PPM1A PPM1B PPM1H PPM1L PPME1 PPP1CA PPP1CB PPP1R11 PPP1R13L PPP1R1B PPP1R2 PPP1R7 PPP2CA PPP2CB PPP2R1A PPP2R2A PPP2R5A PPP2R5D PPP2R5E PPP3CA PPP3R1 PPP4C PPP4R1 PPP5C PPP6C PPT1 PRADC1 PRCP PRDX1 PRDX2 PRDX3 PRDX4 PRDX5 PRDX6 PRELP PREP PRKAA1 PRKACA PRKAG1 PRKAR2A PRKCD PRKCI PRKCSH PRKDC PRMT1 PRMT5 PRNP PROM1 PROS1 PRPF19 PRPS1 PRPS2 PRPSAP1 PRPSAP2 PRR27 PRR4 PRRC1 PRSS1 PRSS22 PRSS23 PRSS8 PRTN3 PRUNE1 PRXL2B PSAP PSAPL1 PSAT1 PSCA PSMA1 PSMA2 PSMA3 PSMA4 PSMA5 PSMA6 PSMA7 PSMB1 PSMB10 PSMB2 PSMB3 PSMB4 PSMB6 PSMB7 PSMB8 PSMB9 PSMC1 PSMC2 PSMC3 PSMC4 PSMC5 PSMC6 PSMD1 PSMD10 PSMD11 PSMD12 PSMD13 PSMD14 PSMD2 PSMD3 PSMD4 PSMD5 PSMD6 PSMD7 PSMD8 PSMD9 PSME1 PSME2 PSMF1 PSMG1 PSMG3 PTBP1 PTER PTGDS PTGES PTGES3 PTGR1 PTGR2 PTK2 PTK6 PTK7 PTN PTP4A2 PTPA PTPN11 PTPN13 PTPN6 PTPRF PTPRJ PTPRK PTPRS PTRHD1 PUDP PUF60 PURA PURB PVR PYCARD PYCR3 PYGB PYGL PYM1 PZP QARS1 QDPR QNG1 QPCT QSOX1 RAB10 RAB11B RAB14 RAB18 RAB1A RAB1B RAB21 RAB25 RAB27A RAB27B RAB2A RAB35 RAB3D RAB4A RAB5A RAB5B RAB5C RAB6A RAB7A RAB8A RAB8B RABEP2 RABGGTA RABGGTB RABIF RAC1 RAC2 RACK1 RAD23A RAD23B RALA RALB RALY RAN RANBP1 RANGAP1 RAP1A RAP1B RAP1GDS1 RARRES1 RARRES2 RARS1 RBBP4 RBBP9 RBM3 RBM8A RBMX RBP1 RBP4 RBX1 RCC1 RCC2 RCN1 RDX REL RELA RETN REXO2 RHOA RHOC RHOG RIGI RIPK1 RMDN3 RNASE1 RNASE3 RNASE4 RNASET2 RNF114 RNF7 RNH1 RNPEP RNPS1 RO60 ROCK2 RP2 RPA3 RPIA RPL10 RPL10A RPL11 RPL12 RPL13 RPL13A RPL14 RPL15 RPL17 RPL18 RPL18A RPL19 RPL21 RPL22 RPL23 RPL23A RPL24 RPL26 RPL27 RPL27A RPL29 RPL3 RPL30 RPL31 RPL32 RPL35 RPL36 RPL36A RPL37A RPL4 RPL5 RPL6 RPL7 RPL7A RPL8 RPLP0 RPLP1 RPLP2 RPN2 RPS10 RPS11 RPS12 RPS13 RPS14 RPS15A RPS16 RPS18 RPS19 RPS2 RPS20 RPS21 RPS24 RPS25 RPS27A RPS27L RPS28 RPS3 RPS3A RPS4X RPS5 RPS6 RPS6KA1 RPS6KA3 RPS7 RPS8 RPS9 RPSA RRBP1 RRM2B RSU1 RTCA RTCB RTN4RL1 RTRAF RUFY1 RUVBL1 RUVBL2 RWDD1 RWDD4 S100A10 S100A11 S100A12 S100A13 S100A14 S100A16 S100A2 S100A4 S100A6 S100A7 S100A8 S100A9 S100P SAA1 SAMD9 SAMHD1 SAR1B SARNP SARS1 SBDS SCAMP2 SCARB2 SCEL SCFD1 SCGB1D1 SCGB1D2 SCGB2A1 SCIN SCP2 SCPEP1 SCRN1 SCRN2 SDCBP SDCBP2 SDF4 SDHA SEC13 SEC22B SEC23A SEC23B SEC24A SEC24C SEC24D SEC31A SELENBP1 SELENOF SELENOP SEMA3E SEMA3G SEMA4B SEMG2 SENP8 SEPHS2 SEPTIN11 SEPTIN2 SEPTIN6 SEPTIN7 SEPTIN8 SEPTIN9 SERBP1 SERPINA1 SERPINA3 SERPINA4 SERPINA5 SERPINA6 SERPINA7 SERPINB1 SERPINB10 SERPINB12 SERPINB2 SERPINB3 SERPINB5 SERPINB6 SERPINB8 SERPINB9 SERPINC1 SERPIND1 SERPINF1 SERPINF2 SERPING1 SERPINI1 SET SETD3 SETD7 SEZ6L2 SF3B2 SF3B3 SFN SFPQ SFRP1 SGSH SGTA SH2D4A SH3BGRL SH3BGRL2 SH3BGRL3 SH3GL1 SH3GLB1 SH3GLB2 SH3KBP1 SHBG SHMT1 SHMT2 SHPK SHTN1 SIAE SIL1 SIRT5 SKIC2 SKIC3 SKIC8 SKP1 SLC12A2 SLC13A2 SLC15A2 SLC25A3 SLC25A4 SLC25A5 SLC34A2 SLC38A10 SLC3A2 SLC44A2 SLC5A8 SLC6A14 SLIT3 SLITRK5 SLK SLPI SMAD2 SMAP1 SMOC1 SMPD1 SMPDL3A SMPDL3B SMR3A SMR3B SMS SMYD5 SNAP29 SND1 SNF8 SNRPB SNRPD1 SNRPD3 SNRPE SNU13 SNX1 SNX12 SNX18 SNX2 SNX5 SNX6 SNX9 SOD1 SOD2 SOD3 SORBS2 SORBS3 SORD SORL1 SORT1 SOSTDC1 SPAG1 SPAG9 SPARCL1 SPCS3 SPINT1 SPINT2 SPOCK3 SPR SPRING1 SPRR1B SPRR2A SPRR3 SPTAN1 SPTBN1 SPTBN2 SQOR SRA1 SRC SRI SRM SRP14 SRP68 SRPRA SRSF1 SRSF3 SRSF7 SSB SSBP1 SSH3 ST13 ST14 ST3GAL1 ST3GAL4 ST3GAL6 ST6GAL1 ST6GALNAC6 STAM2 STAMBP STARD10 STAT1 STAT2 STAT3 STAU1 STEAP4 STIM1 STIP1 STK24 STK26 STK3 STK38 STK39 STOM STRAP STUB1 STX3 STX7 STXBP2 STXBP3 STXBP5 SUB1 SUCLG1 SUCLG2 SUGT1 SULF2 SULT1A3 SULT2B1 SUMF1 SUMF2 SUMO1 SUMO2 SWAP70 SYK SYNCRIP SYTL1 SYTL4 TACC2 TACSTD2 TAF15 TAGLN2 TALDO1 TAOK3 TARDBP TARS1 TATDN1 TAX1BP3 TBC1D2 TBCA TBCB TBCD TBL1XR1 TCAF1 TCN1 TCN2 TCP1 TES TF TFF1 TFG TGFB2 TGFBI TGM2 TGM3 TGOLN2 THBS1 THOC3 THOP1 THTPA THUMPD1 THYN1 TIAL1 TIGAR TIMP1 TIMP2 TINAGL1 TIPRL TJP1 TJP2 TJP3 TKFC TKT TLN1 TLR2 TM2D1 TM4SF1 TMED10 TMED3 TMED7 TMEM132A TMEM59 TMEM63A TMOD3 TMPO TMSB10 TMSB4X TNFAIP2 TNFAIP8 TNFRSF19 TNFSF10 TNFSF13 TNPO1 TNPO3 TOLLIP TOM1 TOM1L2 TOR1A TOR1B TOR2A TP53I3 TPD52 TPD52L1 TPD52L2 TPI1 TPK1 TPM1 TPM3 TPM4 TPMT TPP1 TPP2 TPPP TPPP3 TPT1 TRADD TRAFD1 TRAPPC1 TRAPPC5 TRIM16 TRIM21 TRIM25 TRIM26 TRIM29 TRIP10 TRIP6 TRMT112 TRNT1 TSG101 TSKU TSLIG1 TSLIG3B TSLIG3C TSN TSNAX TSPAN1 TST TSTD1 TTC1 TTC38 TTC9 TTLL12 TTR TUBA1C TUBA3E TUBA4A TUBB TUBB1 TUBB2A TUBB2B TUBB4B TUBB6 TUFM TWF1 TWF2 TXN TXNDC12 TXNDC15 TXNDC16 TXNDC17 TXNDC5 TXNL1 TXNRD1 TYMP U2AF2 UAP1 UBA1 UBA2 UBA3 UBA5 UBA6 UBA7 UBE2D3 UBE2F UBE2H UBE2I UBE2K UBE2L3 UBE2L6 UBE2M UBE2N UBE2R2 UBE2V1 UBE2V2 UBE2Z UBE4A UBFD1 UBL4A UBL5 UBLCP1 UBQLN2 UBXN1 UCHL3 UCHL5 UFC1 UFD1 UFM1 UGDH UGGT1 UGP2 UGT2B4 UMPS UNC119B UNC45A UPF1 UPK1B UPK3BL1 UQCRC2 URM1 UROD USO1 USP14 USP15 USP4 USP47 USP5 USP8 USP9X VAC14 VAMP8 VAPA VAPB VARS1 VASP VAT1 VAV1 VAV2 VBP1 VCL VCP VDAC1 VEGFC VILL VIM VMO1 VPS13C VPS16 VPS25 VPS26A VPS26B VPS26C VPS28 VPS29 VPS35 VPS36 VPS37B VPS4A VPS4B VSIG10L VTN VWA1 VWA5A WARS1 WASF2 WASHC3 WASL WBP2 WDFY1 WDR1 WDR13 WDR44 WDR77 WFDC2 WIPI2 WNK2 WRAP73 XDH XPNPEP1 XPO1 XPO7 XPOT XRCC5 XRCC6 XYLB XYLT1 XYLT2 YAP1 YARS1 YBX1 YBX3 YKT6 YWHAB YWHAE YWHAG YWHAH YWHAQ YWHAZ ZC3HAV1 ZFAND1 ZFYVE19 ZG16B ZNF185 ZPR1 ZYX
